Paper: PMC3849041
Source: Rummagene, which extracts columns of genes from supplementary tables. Genes are given as human symbols even where the study used another organism, and not in the table's order.

Column: 1471-2164-14-635.nxml--Antigens
Caption: 46 to 16. The first top network generated by IPA (score = 46) (Figure **3**)  Down-regulated gene functions in cell cultures at 12th passage as compared to cells at 4th passageTP53 NODEUBE2D3MAP2K3ZHX1XPO1PIN1CDC27ANAPC2Cell cycle regulation and differentiationFGFR3NCAPD2MITFOxidative stress responseNFE2L2HSP1NFkB signallingMYL5ApoptosisHistonic modificationHIST1H3C
Genes (13): PTPRC, NT5E, CD34, ANPEP, PROM1, CD44, THY1, CD14, ITGB1, ALCAM, KIT, CDH5, MCAM

Column: 1471-2164-14-635.nxml--Class
Genes (13): MITF, ZHX1, UBE2D3, FGFR3, MAP2K3, CDC27, MYL5, NFE2L2, PIN1, H3C3, NCAPD2, XPO1, ANAPC2

Column: 1471-2164-14-635-S4.docx-0-Supplemental_Table_2_List_of_transcripts_resulting_down-expressed_in_the_cluster_2_1
Caption: expression of human WJ-MSCs, produced by 12 passages in vitro expansion as compared to **4**  Additional file 4: Table S2List of transcripts resulting down-expressed in the cluster 2  Click here for file
Genes (258): PPM1N, PHRF1, WAS, MYL5, OXT, SLC25A14, SLC39A13, FGD2, PHIP, DOK6, SPATA19, ZFP62, H2BC15, PRICKLE2, DHX40, KCNG1, KCNH7, C14orf93, CDH15, PYGM, COQ10B, COBLL1, C1QTNF3, FFAR4, DPAGT1, PPP2R3C, UMODL1, HEPH, JAZF1, ATXN7, SGPL1, PDHA1, IGHMBP2, PLSCR3, EIF5A2, LYPD6, CCDC57, IGDCC4, MITF, ALKBH6, NXPE1, DHX37, R3HDM2, COQ2, MAGEB1, LRP12, CTRL, PCDHB9, NEFH, RNF128, FAM53C, ZNF354C, FGF3, GJB5, DENND6A, GABRR2, MTHFD2, P2RY8, ERGIC2, OTOGL, CDHR1, SCGB3A2, GRPEL2, PRDM7, SNAPIN, REG1B, CFAP47, PANK4, IRAG1, CTAGE1, TYMS, SLC67A2, MTRF1L, JCAD, HHAT, CLDN8, CYP21A2, CORO1C, PLPP1, CHMP2A, NRG2, GAL3ST4, RNF149, HSD17B13, COQ8B, LLGL1, ASTN2, ARRDC1, FBXO31, AWAT1, DMTN, CDC27, HDAC5, PDP1, SLC25A22, XPO1, SLC6A4, GPX5, XRN2, ADAMTS18, B9D2, GMPR, RIBC2, ERG, ZNF625, HSPE1, MPP4, GRAMD1C, RAB1B, KIF18A, TPH1, KCTD14, ARID3A, UBE2D3, RUFY1, ZFHX3, TUFM, TBX21, ZC3H18, POLR3C, HTRA3, H2AC14, ARMC5, NKAIN1, MSMO1, GPR141, EFCC1, KRTAP19-1, SLC5A12, ZHX1, BOLA1, CCDC28B, DPYD, SDE2, TUT7, TACR3, GCM1, TEDC1, SMC3, IKBKG, PIN1, RAP1A, GDF11, TNNI3, ARMCX2, SAMD3, SUSD6, HAT1, MOSPD1, ANKRD24, GPHB5, SH3GL2, P2RY13, NCAPD2, ENTREP2, ANAPC2, CPAP, EXOSC6, GPM6B, LYPD5, ANKRD23, KRT13, ACTN3, KLRB1, HTR3E, PLLP, ZNF30, BTN3A2, ZNF79, FSIP2, SPAG6, GMFG, HMOX2, PFKFB4, TTC23L, TMEM87B, TPR, LGR4, CYRIB, SLC5A1, CDK5R2, PTPN5, CCDC150, COPS3, CDC42EP1, PTCHD1, DENND1C, GLRA1, PARS2, RIPOR2, CHRFAM7A, TSR3, ZNF292, ZCCHC7, ATL3, PCED1B, MZT1, ABHD5, CEP43, TWSG1, OMP, MARK3, SCN3A, CNOT9, TTC9, NUDT11, SCGB3A1, LYL1, ELOVL6, SLC52A3, GPR85, UBIAD1, ST6GALNAC5, PRADC1, BLTP1, TMEM63B, PHF10, TOMM7, HTR3C, CTRB1, PTHLH, GSDMA, PPIL4, PMPCB, ABLIM3, EEIG1, SNRPG, CXCL11, KCNS1, GCSAML, FAM3D, AGAP1, RPS3, MAP2K3, GPR143, MIPEP, FOXI2, SCML4, SLC7A9, MADCAM1, CD302, VEPH1, ZNF784, NFE2L2, AVEN, PCYT2, C12orf60, OGFOD3, RBFA, HIVEP2, SYNJ2, AMOTL1, SPAG5, COL15A1, C3orf62, MATR3, ZNF593, RNF157

Column: 1471-2164-14-635-S3.docx-0-Supplemental_Table_1_List_of_transcripts_resulting_up-expressed_in_the_cluster_1_1
Caption: hierarchical clustering analysis of the data set originated from a total of 6 experiments (**3**)  Additional file 3: Table S1List of transcripts resulting up-expressed in the cluster 1  Click here for file
Genes (127): ANKIB1, MAGED1, BLCAP, MT2A, COX8A, ENTPD6, NISCH, GOLM2, NDUFS6, CETN2, CDC42BPA, B4GALT5, RHOB, CAVIN3, IMPDH2, P3H3, EMC7, SENP2, FSTL1, TIMM17A, GATAD1, RAC2, LSM14A, ELOVL5, ATP5MJ, ACTR3, PNMA5, COX4I1, PARP1, GLS, RNF7, SCARF2, C1QBP, CIRBP, ZFP91, LDHB, INPP1, ZRANB2, HNRNPAB, TRMT6, PTPRF, SNRPC, LAMTOR2, SKIC8, CD151, MTPN, GPRC5A, BTD, FERMT2, RPS27L, PPP2R5D, ADAM15, POMP, FOXP2, RBMS3, SUMF1, GJA1, PAFAH1B1, ZNF787, RUSC1, ZDHHC3, PTPRU, YWHAH, EIF4B, ETF1, ARMCX6, PSMD2, LHFPL1, CDH2, ERRFI1, WDR20, CPA4, SOD2, TAX1BP3, NSMAF, ARHGAP25, KGD4, LDLR, SEC61B, GORASP2, MGAT5, PTX3, TWIST2, SESN2, PRSS50, EPHA4, CREBBP, RPS20, LONRF1, TIMP3, IL1B, NDUFS5, ADAM10, TSKS, EMC6, SLC10A4, CYCS, S100A13, LTBP1, MRPS24, IL1R1, ALKBH7, RPL11, FLNB, EPC2, RPS6KC1, MRPS18B, PAEP, SEC11A, PNKD, MYL12A, LTAP1, STAMBP, HBP1, FAM8A1, TFRC, LYN, PLIN2, OTUD5, KPNB1, MOB1B, NDUFA12, ATP6V1E1, APPL2, NONO, HMGXB4, ZBED5
